Paper: PMC5093966
Source: Rummagene, which extracts columns of genes from supplementary tables. Genes are given as human symbols even where the study used another organism, and not in the table's order.

Column: 12864_2016_3191_MOESM2_ESM.docx-0-Symbol
Genes (11): ACACB, ABAT, GPX3, BCAT1, UST, DSE, EXTL1, XYLT2, B4GALT7, ME2, ALOX12
